Paper: PMC7720234
Source: Rummagene, which extracts columns of genes from supplementary tables. Genes are given as human symbols even where the study used another organism, and not in the table's order.

Column: pnas.2007935117.sd01.xlsx-ave_of_neg_2SD-Data_Table_1_Expressed_genes_in_CCR6_T_cells_detected_by_the_HuTH17_CodeSet
Genes (372): ANKRD22 CDKN2D C2CD4A IL17A KLF7 IL2RB ASAP1 RAVER1 STAT5A ARG2 TBX21 IL12RB1 IKZF2 TGFBR2 MAPK13 IL12RB2 STAT2 P2RX3 IL9 SEPTIN1 ALG8 FAAH2 TLR9 IL22 REL KLF3 NOP16 HDAC4 HAVCR2 RNF125 IL27 SLC6A12 NR3C1 S100A2 NTRK1 SLC25A28 CD226 TLR10 RGS1 CSF2RB AHR CTPS1 PTEN IL4 TOX2 SLC6A4 CCL4 KLF11 MYC TGFBR1 CCR2 CCL3 RPS25 HS3ST3B1 LDHA IL24 MAP3K5 TGFB3 CARD6 TLR4 SLAMF1 NOTCH1 PTP4A3 PPID IL10RA DHRS9 EMP1 PLCH2 ZC3H12C NAMPT ID2 CXCL16 ABCG1 CSF2 LTA IL23A STAT3 CCR9 KLHL24 EVI5 P2RX5 ACD PANX1 SGK1 P2RX4 HLA-E NFIL3 ABTB3 IKZF3 FGD2 TLR1 MALT1 TOB1 IRF9 BAX IFNAR1 DUSP5 EOMES DNAJC12 INSM1 CCR4 FAS COL6A3 ENTPD1 YWHAG C1GALT1C1 CALM1 MAPK11 ADM PAK1IP1 HPRT1 FUS CCDC3 SLC6A6 TIMP2 IL3 CD24 IL10 DFFA IL33 IL1RN CBLB IRF3 TLR8 P2RX1 SAP30 IGSF3 PIK3IP1 PRDM1 FAM110C IKZF5 RAB37 RFFL ANKRD37 IL2RA SOCS3 MAL IL21 NME1 CXCR5 LAG3 FNIP2 CD27 ITGAL SMURF1 SLC39A6 HSPA1A ERAP1 NETO2 SMAD3 TOLLIP BEND5 IRF5 ZEB2 IFNLR1 PDE9A EGR3 STAT1 ICAM1 MAMLD1 KCTD11 ATM PRKACB UCHL3 EXOC2 GPR87 CD160 PA2G4 SOCS2 IFNG NFATC1 RORA CELF2 GATA3 ANXA6 CCR6 RORC JUN CCL20 PPIF EPSTI1 IRAG2 PLAC8 LYAR RANBP1 ADA2 DPP4 HPGDS UBXN8 MAFF AQP2 TCF7 IL2 PFKM LIF IL1R1 PIGT TNFSF9 ALG14 BAG6 SLC6A9 TNFRSF10D HBEGF ZEB1 DSE HMGCS1 TNFSF14 SELL FKBP4 CCND2 GBP3 KCNQ1 CD6 ZNF83 ITGA4 TLR2 PALLD IRF8 NTRK2 ICOS GK WDR4 NAPSA ITGA3 KLF5 HMOX1 TGFBR3 UCK2 IRF1 MKI67 AKAP12 EPS15L1 ERRFI1 SEPHS1 CXCR6 IFNGR2 NOLC1 ZNF768 TNFSF13B IL5 FAM13A IKZF4 TNFAIP3 MAK16 IL13 CDK6 FLT1 CXCL8 TC2N SMAD2 CDC37 IRF7 ZNF165 LEF1 FOXO1 HSPH1 BATF SLC43A3 HPGD RSAD2 CD5 IL27RA ETS1 TNFRSF9 NFATC3 HLF CXCR3 SLC35D2 DENR CT45A5 P2RX7 SLC35F5 SLC66A3 ZGPAT MAPK14 TLR6 RUNX2 GZMK GZMA NFATC2 IER3 HIF1A KIF2C CCR1 SLC7A3 BCL6 RRAD IL15RA IL21R TLE4 EGR1 THUMPD2 IL4I1 AHI1 ABTB2 CCDC86 IL31 KLF2 HECW2 HMMR CD7 MYOF TXNIP IL17F MYL6 STAT4 CXCL10 IL6 FOXP3 FOS SMAD4 CSGALNACT1 PGD SLC1A4 SMAD7 IL23R RGS2 MTSS1 IL1R2 CCL5 JAK2 CCR5 HELLS ODC1 IKZF1 VEGFA TLR3 SLC44A1 PTRH2 TUFM TIGIT TCEA3 OSBPL10 TNF PSMD3 CDO1 NFKBIA KLHL5 PDPN RUNX1 MYB CTLA4 GZMB STAT6 FOXO3 ANTXR2 GNG4 TLR7 MAPK1 IL7R SGTB OSM FASLG IL11RA TLR5 IL33R GAPDH SLC5A3 SLC16A1 CCR8 SYTL2 CA2 TRAF6 TGFB2 MAPK12 PDE3B PNPT1 WDR75 TGFB1 NFAT5 BCL2 SOCS1
